Paper: PMC9628225
Source: Rummagene, which extracts columns of genes from supplementary tables. Genes are given as human symbols even where the study used another organism, and not in the table's order.

Column: CPR-55-e13305-s001.csv--Symbol
Caption: identified 1042 significantly upregulated and 546 downregulated genes in AMs compared with OKC (Table **S2**)  Table S2 List of significant differentially expressed genes (DEGs) in ameloblastoma (AM) compared with odontogenic keratocyst (OKC). Separated file named to Table_S2.csv was provided  Click here for additional data file
Genes (1486): A2ML1 ABCA8 ABCC1 ABHD17C ABLIM1 ABO ACAN ACE ACOT11 ACOX2 ACP4 ACSS3 ADAM12 ADAM33 ADAMTS10 ADAMTS12 ADAMTS14 ADAMTS18 ADAMTS2 ADAMTS20 ADAMTS3 ADAMTS4 ADAMTS7 ADCY2 ADD2 ADGRA2 ADGRB1 ADGRB2 ADGRG2 ADGRG6 ADH7 ADORA1 ADRA2A ADRA2C AEBP1 AGR2 AGTR1 AIF1 AJAP1 AK5 AKAP12 AKAP19 AKNA AKR1B10 AKR1C1 AKR1C2 AKR1C3 AKT3 ALDH1A1 ALDH1A3 ALDH1L1 ALDH1L2 ALDH3A1 ALDH3A2 ALDH3B2 ALDH5A1 ALOX12B ALOX15 ALOXE3 ALPK2 ALPL ALX1 AMER2 AMIGO2 AMN AMPH ANGPTL7 ANKRD18A ANKRD22 ANKRD35 ANKRD6 ANLN ANPEP ANTXR2 ANXA6 APBA2 APBB1IP APCDD1L APELA APLP1 APOBEC3H APOE AQP3 ARHGAP11A ARHGAP20 ARHGAP22 ARHGAP4 ARHGAP9 ARHGDIG ARHGEF16 ARHGEF40 ARID5A ARTN ASCL5 ASF1B ASPG ASPHD1 ASPM ASPN ASRGL1 ASTN2 ATP13A4 ATP1B1 ATP5MF-PTCD1 ATP6V1C2 AURKA AURKB AXL AZIN2 B3GALT5 B4GALNT1 B4GALNT2 BAMBI BARX1 BATF3 BCL2A1 BEAN1 BEND6 BEX1 BGN BHLHE22 BHMT2 BICC1 BICDL2 BIN2 BIRC5 BLM BMP3 BMP4 BMP5 BNC2 BOC BOK BPIFB4 BRCA2 BSPRY BUB1 BUB1B C11orf16 C11orf21 C11orf96 C12orf56 C14orf132 C16orf54 C19orf33 C1QA C1QB C1QC C1QTNF12 C1QTNF2 C1QTNF5 C1QTNF6 C1QTNF7 C1QTNF9B C1R C1S C1orf226 C1orf54 C2 C22orf15 C3 C3AR1 C3orf18 C3orf70 C3orf80 C5orf46 C6orf141 C6orf15 CACNA1C CACNA1G CACNB4 CALB2 CALML5 CAMK2N1 CAPN6 CAPNS2 CARD18 CARMIL2 CASZ1 CATSPER2 CATSPERZ CBLC CBLN2 CBX2 CCDC136 CCDC184 CCDC188 CCDC33 CCDC40 CCDC68 CCDC78 CCDC80 CCL24 CCL26 CCNA2 CCNB1 CCNB2 CCNE2 CCR1 CD14 CD163 CD163L1 CD177 CD2 CD247 CD274 CD37 CD3D CD3E CD52 CD8A CD8B CD96 CDC20 CDC25A CDC25C CDC42EP5 CDC45 CDC50B CDC6 CDCA2 CDCA5 CDCA7 CDCA8 CDH13 CDH23 CDHR1 CDK1 CDKN3 CDO1 CDR2 CDT1 CDYL2 CEBPA CEMIP2 CENPA CENPE CENPF CENPK CENPM CENPU CEP112 CEP55 CEP85 CEP85L CERCAM CERKL CFB CFI CGN CGNL1 CGREF1 CHDH CHI3L1 CHI3L2 CHN1 CHODL CHP2 CHRD CHRM3 CHRM4 CHRNA9 CHST11 CHST7 CHSY3 CIDEA CILP CILP2 CIMAP3 CKAP2L CKB CKMT1A CKMT1B CLDN20 CLDN4 CLEC11A CLMP CLU CLXN CMTM3 CMTM7 CNFN CNKSR1 CNN3 CNRIP1 COL10A1 COL11A1 COL12A1 COL14A1 COL16A1 COL1A1 COL1A2 COL21A1 COL22A1 COL23A1 COL26A1 COL3A1 COL5A1 COL5A2 COL5A3 COL6A1 COL6A2 COL6A3 COL8A1 COL8A2 COLEC12 COLGALT2 COLQ COMP CORIN CORO1A CORT COX7A1 COXFA4L2 COXFA4L3 CPE CPED1 CPNE5 CPQ CPXM1 CPXM2 CPZ CR1 CRABP1 CRCT1 CREB3L1 CRISPLD1 CRISPLD2 CRLF1 CRYBG2 CRYM CSDC2 CSF1 CSF1R CSF3 CSMD2 CSPG4 CST2 CST7 CSTA CTHRC1 CTLA4 CTSF CTSK CTSO CTSW CTXN1 CXCL12 CXCL13 CXCL2 CXCL5 CXCR3 CYGB CYP1B1 CYP26A1 CYP26B1 CYP27A1 CYP2C18 CYP2C19 CYP2C9 CYP4B1 CYP4F11 CYP4F12 CYP4F22 CYP4F3 CYS1 CYTH4 CYTL1 DAAM2 DAB1 DAB2 DACH1 DACT3 DAPL1 DAPP1 DBI DCHS1 DCT DDIAS DDR2 DEGS2 DEPDC1 DEPDC1B DEPP1 DERL3 DHRS9 DIAPH3 DIO3 DIRAS1 DIXDC1 DKK4 DLGAP5 DLK1 DLX1 DLX2 DMD DMRT3 DNAH2 DNAJC12 DNALI1 DNM1 DOK2 DOK5 DOK6 DPEP1 DPP10 DPP4 DPT DQX1 DSC2 DSC3 DSG1 DSG3 DSP DTL DTX1 DUSP15 DUSP4 DUSP6 DZIP1 E2F1 E2F2 ECM2 ECT2 EDA2R EDDM13 EDN2 EDN3 EFCC1 EFEMP2 EHF ELAPOR1 ELF5 ELFN1 ELL3 ELOVL2 EMID1 EMILIN1 EML1 ENPEP ENPP1 ENPP5 ENPP6 EPB41L4B EPCAM EPDR1 EPHA3 EPHB2 EPHB6 EPHX3 EPS8L1 EPSTI1 ESCO2 ESM1 ESPL1 ESPN ESPNL ESRP2 ETV1 EVA1A EVA1B EVI2A EVPL EVPLL EXO1 EYA1 EZH2 F12 F13A1 F2RL2 F5 FA2H FAAH FAAH2 FABP5 FAM110B FAM111B FAM151A FAM162B FAM171A2 FAM180A FAM25A FAM25C FAM3B FAM3D FANCI FAP FBLN1 FBLN2 FBLN5 FBLN7 FBN1 FBN2 FBP1 FBXL7 FBXO2 FBXO39 FCGR2B FCGR2C FCMR FCRL5 FEZ1 FGF14 FGF19 FGF7 FGFBP1 FGFR3 FGL2 FHL1 FHOD3 FILIP1L FKBP10 FKBP7 FMO2 FMOD FN1 FNDC1 FNDC4 FOLH1 FOLR2 FOXC2 FOXE1 FOXF1 FOXF2 FOXI3 FOXM1 FOXN1 FOXQ1 FRAT2 FREM2 FRZB FSD1L FST FSTL1 FUT1 FUT2 FXYD1 FZD10 FZD2 GABRG3 GABRP GAD1 GAL3ST3 GALNT15 GALNT17 GALNT6 GALNT8 GAS1 GATA3 GATM GBP1 GBP2 GBP6 GCHFR GCKR GCNT3 GDF15 GEM GFPT2 GGT5 GGT6 GINS1 GINS2 GJB6 GLDN GLI1 GLI2 GLIS1 GLRB GLT8D2 GLTP GMFG GMPR GNAZ GNG2 GNG4 GOLM1 GPAT2 GPC3 GPC6 GPR15LG GPR176 GPRIN3 GPSM1 GPX2 GPX8 GRAMD1B GRAP2 GREM1 GRHL1 GRHL3 GRIA1 GRIA3 GRID1 GRIK5 GRIN2D GRIP2 GRP GSC GSDMC GSTA1 GSTM5 GTF2A1L GTSE1 GUCY1A1 GUCY2C GXYLT2 GYG2 GYPC GZMA GZMM HAGHL HAPLN1 HAS2 HBA1 HBA2 HBB HCAR3 HCK HCLS1 HCST HDAC9 HECW1 HEPH HHIP HHIPL1 HHIPL2 HIC1 HJURP HK3 HLA-DPA1 HLA-DQA2 HLA-DQB1 HLA-DRB5 HMGA1 HMMR HMOX1 HOPX HOXD10 HOXD11 HPN HPSE HR HS3ST4 HS3ST6 HSD11B2 HSD17B14 HSD17B3 HSPA12B HSPA4L HTN1 HTRA1 HTRA3 HYAL1 ICAM3 ICOS IFITM1 IFITM2 IFNE IGDCC4 IGF2 IGFBP3 IGFBP4 IGFBP5 IGFBP6 IGFL1 IGFL4 IGLL5 IL11 IL17RB IL18 IL1A IL1R2 IL2RB IL32 IL4I1 IL6 ILDR1 INHBA INHBB INKA2 INPP4B INSC INSRR IPCEF1 IQANK1 IQGAP2 IQGAP3 IRAG1 IRF4 IRX4 ISLR2 ISM1 ITGA1 ITGA11 ITGA4 ITGAL ITGB3 ITGB5 ITGBL1 ITIH2 ITIH5 ITM2A ITM2C ITPR3 JAM3 JAML JAZF1 JCAD JCHAIN JPH1 JPH3 KANK2 KBTBD11 KCNE1 KCNH1 KCNJ5 KCNK10 KCNK13 KCNK7 KCNN4 KCNQ5 KCTD12 KDELR3 KIAA0408 KIAA1755 KIF11 KIF15 KIF18B KIF20A KIF21A KIF26B KIF2C KIF4A KIF5C KIFC1 KLF2 KLF5 KLHDC7B KLHL13 KLK1 KLK10 KLK11 KLK12 KLK13 KLRB1 KLRG2 KNL1 KPRP KRT1 KRT17 KRT4 KRT6A KRT6B KRT7 KRT77 KRT81 KRTAP2-3 KRTDAP LAD1 LAIR1 LAMA2 LAMA4 LAMB1 LAMC3 LAMP5 LAYN LBR LCN2 LCP2 LEMD1 LGALS1 LGALS2 LGALS7 LGALS7B LGALSL LGI3 LGR5 LHFPL6 LHX8 LIF LILRB4 LIMD2 LIPG LIPH LIPK LMNB1 LMO1 LNX1 LOC102723475 LOX LOXL2 LPL LPO LRAT LRIG1 LRP1 LRRC15 LRRC17 LRRC4 LRRK2 LRRN1 LRRN3 LRRN4CL LRRTM2 LSAMP LTB LTBP2 LUM LY6D LY6G6C LY9 LYPD3 LYPD6 LYPD6B LZTS1 MAB21L1 MAB21L2 MAB21L4 MAD2L1 MAL2 MALL MANSC4 MAP1B MAP3K21 MAPK12 MAPK13 MAPK8IP1 MARCO MASP1 MCF2 MCHR1 MCM10 MCOLN2 MCOLN3 MDK ME1 MECOM MEGF10 MEIS3 MELK MELTF MERTK METRN MFAP2 MFAP4 MFGE8 MGLL MGP MICAL1 MICAL2 MILR1 MISP MKI67 MKX MLC1 MLLT11 MLPH MLXIPL MMP1 MMP11 MMP12 MMP19 MMP2 MMP3 MMP7 MMP8 MMP9 MND1 MOXD1 MPEG1 MPIG6B MPPED1 MRAP2 MRC2 MRGPRF MRGPRX3 MS4A4A MS4A6A MSX1 MSX2 MUC12 MUC15 MUC19 MXRA5 MXRA8 MYB MYBL2 MYCL MYEF2 MYH14 MYL3 MYO1F MYO5C MZB1 NAP1L3 NBL1 NCALD NCAM1 NCAM2 NCAPG NCAPH NCEH1 NCKAP5 NCOR2 NCR3 NDC80 NDNF NEBL NECTIN3 NEFL NEK2 NEK6 NELL1 NELL2 NFATC4 NFE2L2 NGFR NICOL1 NID1 NIPAL4 NKAIN4 NKG7 NME9 NMU NMUR2 NNAT NOVA1 NOX4 NOX5 NPBWR1 NPPC NPR2 NPR3 NPTX2 NQO1 NRARP NRG2 NRP2 NRXN1 NRXN2 NTN4 NTNG1 NTNG2 NTRK1 NTS NUDT8 NUF2 NUSAP1 NXPH3 OBP2A ODAM ODC1 OGN OIP5 OLFM4 OLFML2B OLFML3 OMD OPCML OSR2 OTX1 P2RY10 P3H1 P3H3 P4HA3 PAEP PAIP2B PAK3 PAM PAPPA PAPSS2 PAQR5 PARM1 PARP15 PARPBP PARVG PATL2 PBK PCDH10 PCDH18 PCDH19 PCDHA10 PCDHGA3 PCDHGB7 PCLAF PCOLCE PCOLCE2 PCSK1N PDCD1LG2 PDE3A PDE5A PDGFD PDGFRA PDGFRB PDGFRL PDZRN3 PDZRN4 PF4V1 PGD PGLYRP3 PGLYRP4 PHLDA1 PHYHIP PI3 PIANP PID1 PIEZO2 PIGR PIK3C2B PIK3R5 PIMREG PIP PIP5K1B PIR PITX2 PKMYT1 PKN1 PKP1 PLA2G2A PLA2G4C PLA2G4F PLA2G5 PLA2G7 PLAC8 PLAT PLCB2 PLD4 PLEKHO1 PLK1 PLK4 PLPP3 PLPP4 PLPP7 PLXDC1 PLXNC1 PMEL PMEPA1 PMP22 PNCK PNLIPRP3 PNMA2 PNOC PNPLA1 PODNL1 POF1B POLQ POSTN POU5F1 PPARG PPARGC1B PPFIA2 PPFIA4 PPIP5K1 PPL PPM1H PPP1R14C PPP1R3C PPP2R2B PPP2R2C PRC1 PRELP PRF1 PRG4 PRICKLE4 PRKAR2B PRKD1 PRKG1 PRKX PRODH PRR11 PRR16 PRR5-ARHGAP8 PRRX1 PRRX2 PRSS12 PRSS35 PRSS51 PRXL2A PSAT1 PTCH1 PTGER2 PTGES PTGFR PTGIS PTGS2 PTH1R PTHLH PTK6 PTPN20 PTPRN2 PTX3 PVALB QPRT RAB31 RAB3D RAB3IL1 RACGAP1 RAD51 RAD51AP1 RAET1L RAI2 RALGPS1 RAP1GAP2 RAPGEFL1 RARRES1 RARRES2 RASAL3 RASGEF1A RASGRF2 RASIP1 RASL11A RASL11B RASSF2 RASSF4 RASSF9 RBP4 RCAN2 RCN3 RDH12 RETN RFLNA RFLNB RFTN1 RFTN2 RFX8 RGMA RGS11 RGS3 RGS4 RGS7 RIBC2 RIMKLA RIPOR3 RMI2 RNF144A RNF150 RNF175 RNF180 ROBO2 ROBO3 ROR2 RORB RPH3AL RPP40 RRM2 RSPO1 RSPO3 RTN4RL1 RUBCNL RUFY4 RUNDC3A RUNX1T1 S100A14 S100A7 S100P S1PR1 SAA1 SAA2 SAA2-SAA4 SAA4 SACK1C SACK1E SALL4 SAMD11 SAMD12 SAMD4A SAMD9L SAPCD2 SARDH SASH3 SATB2 SBSN SBSPON SCARA5 SCARF2 SCEL SCG5 SCGB3A1 SCIN SCN1B SDC3 SDCBP2 SDR16C5 SEC14L2 SEC16B SELENOM SELL SELPLG SEMA3A SEMA3E SEMA6C SEMA7A SERPINA1 SERPINA3 SERPINB11 SERPINB13 SERPINB2 SERPINB3 SERPINB4 SERPINB7 SERPINE1 SERPINF1 SERPINF2 SERPING1 SERPINH1 SERPINI1 SEZ6L SEZ6L2 SFRP1 SFRP2 SFRP4 SFTPC SGCA SGCD SGCG SGIP1 SGO1 SGPP2 SH2D1A SH2D2A SH3KBP1 SH3RF3 SHANK1 SHC2 SHC4 SHISA4 SHISA6 SHOX2 SIGLEC1 SIRPB1 SKA1 SKA3 SKAP1 SLC10A6 SLC12A1 SLC12A5 SLC13A5 SLC15A1 SLC16A10 SLC16A14 SLC16A6 SLC17A9 SLC25A10 SLC25A5 SLC27A2 SLC2A10 SLC2A12 SLC2A3 SLC35F2 SLC39A14 SLC41A2 SLC43A1 SLC44A5 SLC47A2 SLC4A8 SLC52A3 SLC60A1 SLC68A1 SLC6A1 SLC6A11 SLC6A14 SLC6A4 SLC9A2 SLC9A4 SLCO4C1 SLIT2 SLIT3 SLITRK6 SMIM10 SMOC1 SMOC2 SMPX SMTN SNCAIP SNED1 SNX10 SNX31 SOBP SOCS2 SOWAHC SOX11 SOX13 SOX15 SOX2 SOX21 SOX5 SOX6 SP6 SP7 SP9 SPAG8 SPARC SPARCL1 SPATA13 SPC24 SPC25 SPINK5 SPINK6 SPMIP5 SPOCD1 SPOCK1 SPOCK2 SPON1 SPRR1A SPRR1B SPRR2A SPRR2D SPRR2E SPRR2F SPRR2G SPRR3 SPRY1 SPSB4 SPTBN2 SPTLC2 SPTSSB SRPX SRPX2 SSC5D SSX2IP ST3GAL4 ST6GALNAC5 ST8SIA2 ST8SIA4 STARD13 STK32B STK33 STRA6 STRBP STRC STYK1 SULF1 SULT1E1 SULT2B1 SULT4A1 SUSD3 SUSD4 SV2B SVEP1 SYDE1 SYN2 SYNDIG1 SYNE1 SYP SYT11 SYT3 SYTL2 SYTL5 TACC2 TAGLN TAGLN3 TBC1D10C TBXA2R TCF19 TCF7 TCL1A TCN1 TENM1 TENT5B TFPI2 TGFBR3L TGM3 TGM6 THBS1 THBS2 THBS4 TIMP1 TIMP2 TIMP3 TINCR TK1 TM7SF2 TMEFF1 TMEM100 TMEM108 TMEM119 TMEM121 TMEM154 TMEM176A TMEM176B TMEM200A TMEM204 TMEM40 TMEM45B TMEM52 TMEM59L TMEM92 TMSB15A TMTC1 TNFAIP6 TNFRSF11B TNFSF11 TNFSF12 TNFSF13B TNNI2 TNNI3 TNNT1 TNNT3 TOP2A TP53I11 TPM2 TPPP TPST1 TPX2 TRABD2B TRAF5 TRIM16 TRIM46 TRIM7 TRIP13 TROAP TRPC1 TRPM2 TRPM8 TRPV2 TSLP TSPAN11 TSPAN13 TSPAN4 TSPYL2 TTC22 TTK TUBA1A TUBB3 TUFT1 TWIST1 TWIST2 TXNIP TYROBP UBE2C UBE2T UCHL1 UCN UGT1A1 UGT1A10 UGT1A6 UGT1A7 UGT8 UHRF1 UPK1B UPK3B VASN VAX2 VCAM1 VCAN VCX VEGFC VGLL3 VIM VMO1 VNN2 VSIG4 VSNL1 VSTM2L VTCN1 WAS WDR62 WDR72 WDR76 WDR86 WFDC5 WNK4 WNT2 XPA XPNPEP2 YPEL4 ZAP70 ZBED2 ZBP1 ZDHHC19 ZDHHC2 ZEB1 ZEB2 ZFHX4 ZNF273 ZNF296 ZNF365 ZNF367 ZNF385D ZNF423 ZNF469 ZNF483 ZNF488 ZNF521 ZWINT
